Paper: PMC2742444
Gene lists read by software from the paper's tables and supplementary files (Rummagene). Names were converted to human gene symbols, whatever the organism studied; row order is not kept.

Column: M900148-MCP200_SI_Tables1234.xlsx-SI_Table_2_SRM_Methods-Supplementary_Table_1_32_validated_transitions_used_in_this_study_for_quantitative_analysis
Caption: [Supplemental Data]
Genes (6): CBL EGFR GRB2 SHC1 SOS1 VAV2

Column: zjw2131.nxml--Protein_name
Caption: resulting in the quantification the EGFR and the six receptor-associated proteins (Fig. 5 and **Table II**)  SRM-based measurement of six EGFR-associated proteinsCells stably expressing FLAG-tagged wild type receptor (EGFR) or the S991A and Y998F EGFR proteins (as indicated) were treated with or without EGF (100 ng/ml) for 15 min at 37 °C. Anti-FLAG immune complexes were digested with trypsin and analyzed by SRM (“Experimental Procedures”). Protein name and peptide sequence are indicated in the first two columns, respectively. The third column indicates the m/z values for the Q1-to-Q3 transitions that were monitored. In columns 4–12, the EGF-induced -fold change in abundance of associated proteins is indicated for the WT EGFR and the indicated variant receptors. -Fold changes are presented as the mean of n = 3 independent experiments with CV and S.E. and correspond to the histogram presented in Fig. 5MeanCBLGRB2SHC1VAV2UBBSOS1
Genes (15): ACTA2 ATP5F1C CBL CBLB EGF EGFR GRB2 MT-CO2 PIK3R1 PIK3R2 SHC1 SNRPD2 SOS1 SOS2 VAV2

Column: zjw2131.nxml--Protein
Genes (6): CBL GRB2 SHC1 SOS1 UBB VAV2
